Paper: PMC12031417
Gene lists read by software from the paper's tables and supplementary files (Rummagene). Names were converted to human gene symbols, whatever the organism studied; row order is not kept.

Column: viruses-17-00461.nxml-Table_1-Unnamed_0
Genes (6): C7, C2, C3, C6, C5, C4A
